Paper: PMC7811220
Source: Rummagene, which extracts columns of genes from supplementary tables. Genes are given as human symbols even where the study used another organism, and not in the table's order.

Column: 12864_2020_Article_7341.nxml--Gene
Caption: HON, BLH are close to candidate genes, including collagen type IV alpha 1 chain (COL**4**)  Genes intercepted by a lead SNP associated with body traits based on multi-trait GWAS in Nile tilapiaMinCCDC102AADAMTS9SRGAP1SLC4A2MALRD1PTPRN2DMXL1MARCH8MSH6FUT8TMEM121MYO6HEG1DOCK9MYO16NUP107KTN1
Genes (17): MSH6, TMEM121, DOCK9, FUT8, SLC4A2, MYO16, HEG1, DMXL1, KTN1, PTPRN2, NUP107, ADAMTS9, MALRD1, MARCHF8, SRGAP1, CCDC102A, MYO6
